Gene lists read by software from the paper's tables and supplementary files (Rummagene). Names were converted to human gene symbols, whatever the organism studied; row order is not kept.

Genes (169): CD46, CDKN1B, DAGLB, CAPZB, BEND3, DBF4, MRPS14, EXOC3, DDAH2, ELL2, CDC37, MTOR, LYPLA2, RTF2, HNRNPL, BMP7, REX1BD, DEAF1, RAB11FIP4, MMP1, CST3, DERL3, DDX17, G3BP2, CHIC2, AGO4, CARS1, ATF7, FBH1, CFL2, CDK1, AP1G1, NRXN1, EIF1, ARFIP2, CCDC174, MAML3, UQCC3, ARHGAP32, CA12, CTDP1, PDE3B, ARL15, BCLAF1, CAMKK2, GNA15, PCGF2, ENKD1, BPTF, AP3M1, ARPC5, ITGA8, CTSS, COPS4, CNTROB, CCT7, CD2BP2, PTRH1, ELF1, CD48, BLOC1S3, CADPS, HNRNPH1, GNAI1, HNRNPLL, ATXN2L, CHMP4A, RFX2, ATXN7, G2E3, IL16, CCL2, BHLHE41, CEP290, GEMIN8, EME1, CENPM, ATP6V1H, BRD8, FOXA2, FHL2, DOT1L, COG4, MCL1, HOXD8, MAOA, SNU13, ARID4A, C1S, EXOC2, CLK1, CXCL16, C14orf119, CNOT8, EIF3D, FAM135A, BAK1, COIL, AP4E1, SMS, SNRPD1, CAB39, GTF3C4, GTF3C2, CNOT7, AGPAT1, CUL2, FANCC, GNG12, S100A13, EGLN1, CELF2, DPF2, COMMD2, ASPH, C1QBP, TSLIG3A, EIF3B, CREB3L4, DNAJB5, F11R, SLC2A4RG, EIF2B3, HOMER1, COPS7A, BCL2L12, BLCAP, CAND1, COX7B, IFI6, CCND2, DCTN4, CNRIP1, ASAP2, BAIAP2L1, ARHGDIA, DUSP12, POMP, IRF3, ANAPC5, PEX3, EPHX2, PITX1, APC, NAGK, ERH, ELP4, CHFR, C5AR1, AGO2, CALCOCO1, ERLIN2, ATG4B, CFL1, DLST, AK2, ELOF1, COMT, BCAS2, BIRC3, BANF1, NRP1, CHD6, ATP5PB, DZIP3, CDH2, F5, METTL2B, SSBP3
Column: srep17386-s2.xls-S6-Unnamed_8
Caption: Supplementary Tables

Genes (169): GNAI2, MMP10, FANCF, KIF22, ZBTB38, EIF3D, TGIF1, OTULIN, CD69, EIF4H, PSMA1, FANCD2, APEX1, CUL5, GPT2, FOXJ3, C1orf52, CSTF1, PRKAR2B, IFT20, NEU1, GGCX, PDLIM2, FGFR2, FGFR1OP2, PITPNC1, COMT, BATF2, GNG4, CDKN1C, ENC1, BCR, EXOC8, EIF2B4, HOXA10, ARID4B, BIRC5, ARSL, BRF2, CSTA, SCNM1, COX7C, CRIP2, AIFM2, ARPC5L, CTSE, PLXNA2, FLAD1, COX5A, CEP72, RAB17, CXCL8, BAZ1B, EIF3B, CARD8, MRPL10, PMP22, MAPKAP1, PHC3, IRF7, DKK3, ARL3, GRK5, CCDC59, BATF, HSP90AB1, AQR, BMPR1A, ARHGEF39, CAD, BPNT1, LIFR, DHCR7, MEGF8, GNL2, RSRP1, GGA1, FGD6, AP2A2, CLIC4, PRPF38A, JAG1, CORO1A, CHMP4B, DDAH2, EMP3, DDX42, GTF3C3, CDC14B, CNN2, CNOT8, CCND3, CHMP4A, PRKACA, ATG16L1, CA2, SST, CBX4, NDUFS2, DDX23, EFHD1, CHI3L1, CFAP263, CCDC186, CARHSP1, DHPS, BAX, CCL3, CREM, CASP9, DVL2, EXOSC9, CPSF4, FBXW11, NAPA, EXOC3, ASXL1, G2E3, HEXIM1, GTPBP1, C3, CD58, FOXP2, EAF2, ZFP36, CENPO, EGLN2, ATG5, RIDA, EIF4ENIF1, WSB2, PREX1, CXCL2, ARHGDIB, DCN, BRMS1, ENSA, SINHCAF, ERI1, HAND1, AKR7A2, TRIM33, IFIH1, EXPH5, C5AR1, EHMT2, CALB2, ETFB, MAPKBP1, CYB5A, CSE1L, FBXO45, CCT8, FKBP2, MEF2D, CDKN1A, GJB1, CANT1, CDH3, CAPN7, DUT, EXOSC2, BUB1B, COG7, CD59, BZW1, CD82, CAPG, CELSR3
Column: srep17386-s2.xls-S6-Unnamed_9
Caption: Supplementary Tables

Genes (158): HAND2, SSTR1, ASAP2, DXO, CDC42, GTF3C4, EPM2AIP1, CARM1, BRI3BP, CAB39L, ECSIT, DVL2, CD93, ARHGEF19, CHD1L, BUB3, MRPS10, LYPLA1, CHKA, GSR, KIFAP3, APEH, DARS1, ARF4, GOLPH3, WT1, APLF, EGLN3, MLLT1, DDX27, CAMK2N1, GINS3, EXOSC3, HMGB2, AP2B1, PIP5K1A, HOXB9, FABP3, EIF4A1, CRBN, CDK6, RAB4A, GTF2B, CCDC86, MYLIP, DDX21, EXOC4, GYPC, MAN1C1, RSBN1, COL12A1, IFIT1, COX6A1, CUL9, OGDH, IFRD2, CSNK1A1, MRPL12, ARPP19, BCL7C, CCDC12, CCNE2, PRR5L, JPT1, CHMP4B, LTBR, CDCA8, CD86, CDKN3, CAMSAP1, FIG4, MRPL50, CPVL, RBM15, ISY1, GNAI3, ATG2B, BTG3, EIF3E, SLF2, FBXO28, DAAM2, BBC3, GIPC2, DUSP1, CALD1, BLOC1S4, CDH1, CCDC6, PXMP4, PSMA2, CYBC1, HBS1L, CHCHD2, SPDL1, BMPR2, DMTN, CDCA4, CHMP6, SEMA3A, CDH5, PITX2, PHKB, CTTN, RNF170, DDX46, METAP1, GTF2E1, CALM2, ZFYVE28, FOXA2, GTPBP3, CD53, RSRP1, GTSE1, CCNK, MIA2, GNPNAT1, CA4, RACK1, GLA, HOXA13, UGT2B7, CD74, CYTH2, RBM27, EIF2B5, CREB3, DGCR6L, FUBP3, GGA2, BPGM, CDC25C, ATPAF2, CBY1, FNTA, DIO2, ANOS1, GPAA1, FBL, FANCL, EIF5A2, DMAP1, AXL, GNG7, FECH, MGST3, RAB11FIP2, FKBPL, RAB5IF, GRK6, OSGEP, ENTPD1, FSIP1, BANP, LSM2, LTV1, HECTD1
Column: srep17386-s2.xls-S6-Unnamed_10
Caption: Supplementary Tables

Genes (159): MAML1, RANBP2, GATAD2B, CCL3, DFFB, DUSP10, DNASE2, CAMLG, CCDC71, CEACAM5, KRT7, CFDP1, MAFB, ICE1, EMG1, DLG4, GNL3, EVI5L, CDK1, CSRP1, KLF3, CAMK2D, ARF6, GATA6, BCL2, HACD2, CLK1, SEMA3B, H2AZ2, CREBZF, BCKDHA, EIF2A, ARID5B, EXOC6, CLIC1, CIZ1, MDK, DCPH1, CDT1, CEP135, NPTX1, CYP1B1, ROR1, CES3, FLYWCH1, APOC2, BAZ2A, GATAD1, RIGI, LSM2, DSN1, MRPS2, GNAS, HNRNPD, DOHH, BLOC1S5, CYTIP, GREM1, CD86, ARHGEF2, GPKOW, CCDC117, RAB4B, FGFR3, CELF1, MYL6B, TBL1X, MRPL38, PRMT5, ENTPD6, CCNT1, GABPB1, EIF2S1, MBP, GINS4, BRD9, AP2M1, CTSH, CD8A, CFB, ZNF766, CAMKK1, IDH3B, INTS1, DNM1, KIF3A, HCLS1, DNAJC9, CITED2, COL18A1, FTH1, NCS1, IGF2R, HLA-A, MLLT10, HOXA5, DDX17, RPTOR, PMF1, FNTB, BUB1B, CUL4A, SPDEF, CBY1, DDX49, IFIT3, ERG28, EPAS1, PEG10, EYA2, STXBP2, POLD3, DCAF11, HES1, GTF3C5, GGA3, EXOC6B, CDK3, MAP3K4, ISY1, DOCK5, BCL6, HSF1, BCAR1, COMMD7, MYC, DNAJC8, MMP1, GPD1, GRB14, CARD10, CCNK, ZFTRAF1, PSMA3, CC2D1A, PURA, HIRA, KRI1, CWC27, MRTFA, MRPL14, CAP2, LIN37, GINS2, CEP250, SSUH2, HOOK2, EIF3F, GOLGA2, CPSF1, GTF3C3, EPS8L2, NR4A1, ATG3, ESRRA, C4BPA, CUL2, EXOSC5, DUOX2
Column: srep17386-s2.xls-S6-Unnamed_11
Caption: Supplementary Tables

Genes (154): AP2S1, EEF2, CSTF3, DHCR24, MBTD1, HNRNPA1, HAUS8, CHERP, APTX, CDK4, CCT2, EIF3G, COL1A1, CASP10, PAK6, GBF1, DES, KHDRBS3, CLNS1A, NCBP1, MFN1, DHX16, BCL2A1, PSD3, CENPA, ATG4B, HNF4A, FTL, DECR1, HMGXB4, LSM3, CDK10, FABP1, EXOSC6, CSNK1E, DSN1, BCAR1, HDAC6, DHDDS, HGS, ARHGEF7, CSNK1D, GSS, HLA-C, CASP4, MKLN1, EPS8L3, EIF2S2, HIF1A, MTUS1, ZBTB6, CKS2, DOCK4, PRMT2IP, FAF1, CCL28, MLLT3, CDIPT, GTF3C6, CGGBP1, NCAM1, HS1BP3, GSTO1, CES1, HES6, GPX2, DCAF10, KIF3B, MAD2L1, IFITM1, HARS2, MMRN1, EXOC8, KLHL3, CFDP1, LIN52, DUSP2, DNM2, BRMS1, NDUFB9, RAC1, STXBP3, RIPK3, DDX20, CDKN1B, COA6, FGFR1OP2, LENG9, CTNNA1, CCDC183, PMVK, GPR183, CLDN1, RAMAC, CHMP1A, FAM120B, IRF8, PSMA6, ADA2, HOOK3, DNM1L, CNRIP1, DCTN4, SECTM1, TMPO, FBL, MPND, CNP, ACKR3, ESF1, CPNE1, FARSA, DNAAF5, ARSB, LRRC14, SEMA3C, MRPS30, INSIG2, EMG1, GNPAT, PPP1R11, MAML2, EIF5A, CDC16, E2F7, IFNAR1, IER3, CLU, NR4A2, ID1, DNAJB4, SLC8A2, MYL12A, MRPS23, RAB5B, PDE4D, PHC2, FOXM1, CD99, DDX27, CCS, MAP3K7, MRPS18B, ATP5MF, CARM1, BLNK, HES1, CHCHD6, HOXA7, PSMA5, INTS10, EFTUD2, KATNBL1, CD63
Column: srep17386-s2.xls-S6-Unnamed_12
Caption: Supplementary Tables

Genes (152): METAP1, MTMR12, TMEM259, CES3, MIA2, PSMA6, GTPBP4, ELAVL1, N4BP2, GPN1, ATAD2, EIF2B2, CDO1, GRHL2, C1orf174, HOXA9, CDX2, TOR1A, CDC20, DNMBP, BCR, NDFIP1, HYI, CLPP, CNNM3, ISYNA1, RANBP9, CIAPIN1, ID2, GATD1, INTS12, H2BC12, NAT1, CENPE, EXT1, HES6, FZD2, MYO9A, CLDN2, CTNNBL1, DRAP1, NCKAP1, IFITM3, HOXB4, CLIC2, HSCB, SS18L1, PPOX, CLTC, HOXB13, FUS, MTIF2, MRPL58, KDM4B, ARL14, YBX3, GCDH, CEP170, PPP1R15B, HLA-E, MON1A, GLOD4, CHGA, WDR77, REEP5, BRMS1L, GOSR1, EBF1, IGF2R, CDC37, BCL2L1, HLF, DLST, CST3, SOCS4, IFT38, ATP6V1G1, MRPS7, CTCFL, LSM4, MRPL3, ITGA6, FASTKD5, RAB6A, KPTN, CREBZF, IFNGR1, MLLT6, ATM, NBR1, RBM8A, CASP2, SOCS3, EIF3K, DGKZ, FAF2, MYL12B, ATP5F1B, FCGR2A, DUSP22, PPM1D, HNRNPH2, EIF2AK2, CTR9, PPFIA3, FBXO28, MCM2, MYOCD, SERPIND1, PAK1IP1, SNAP29, LIN54, SLC33A2, MAST2, GCLM, DNAJC11, NUDCD1, LRWD1, CHD3, EXOSC9, CTNNB1, KIFAP3, DCAF11, DENR, ELMO2, DTX3L, GOLM1, LPAR1, HNRNPC, HRAS, CDK5, COL1A2, GORAB, PIAS2, CLASP2, CEBPB, HDAC11, KMT2C, HIBADH, HAMP, CCDC47, OTULIN, CLP1, CISD1, DR1, KNL1, HGS, TINAGL1, EAF1, PRMT1, ATP5PO, EFHD2
Column: srep17386-s2.xls-S6-Unnamed_13
Caption: Supplementary Tables

Genes (152): LSM5, ZC3HAV1, NAPG, ERF, STX12, NDOR1, FRMD6, DYNLRB1, H2AC25, ID3, SLC22A5, CLDN5, CXXC1, CNOT11, ENO1, POLE4, SUPT16H, EPC1, PNN, LAPTM4A, DZIP3, DUSP4, HLF, BCKDHA, RAB7A, CIT, DYNLT1, TAMALIN, EIF4EBP1, FERMT1, DCXR, CEBPG, STC2, PRSS23, FUCA1, CDC26, NUDCD1, GOSR2, COCH, C10orf88, LCN2, CLCN7, BRINP3, GEMIN7, LOXL2, CAT, SLC38A2, EFHD1, FASTK, MED1, EIF3M, RNF5, COMMD2, CEP152, GPBP1, MYO9A, CENPF, TCAF1, CHGB, JOSD1, CHD4, CADPS, GADD45A, FGR, MCM3, LACTB, HOXB13, MYO10, POU2AF1, TNFAIP1, EIF3E, EXT2, KRAS, MT1A, GPN3, MIDEAS, DSC2, PEX1, KHSRP, HSCB, MUS81, EHBP1, WASF2, CTDSP1, EAPP, PER1, CSTF2T, IP6K2, CWC22, NAMPT, ENPP3, DEFB1, EBNA1BP2, CDK6, HLTF, MGA, CASP6, NOC3L, CFL2, CORO1A, ATMIN, CNST, CPSF7, ERMAP, DCAF16, KIF1B, SFRP1, VEGFA, OPTN, MAP3K11, LIMK2, HNRNPF, NUDT18, INTS1, RAVER1, DAPK3, PCNT, TOR1AIP1, PROC, IL2RG, LYZ, IL32, BCL2L11, CCDC59, IRF7, NOL8, PPP2R5A, HAMP, HDAC4, MAP7, EIF4B, ZFP36L2, MON1B, PPP1R3B, CENPU, PSMA7, INTS3, CDK5RAP3, MON2, COL3A1, MRPL47, BCAR3, NKX2-3, MAVS, CIDEB, RNF139, DARS2, BAIAP2, LTBR, CUEDC1, TMEM259, PRORP
Column: srep17386-s2.xls-S6-Unnamed_14
Caption: Supplementary Tables

Genes (148): CREB3L1, IFIT1, KIF4A, FADS1, INTS4, MRPS22, HGS, MINK1, DDX10, CAT, PROCR, CLDN11, NUFIP2, ELOC, NEK6, RETREG2, GALE, NHERF1, TASP1, SLC33A2, EGR2, LZTR1, PUF60, BCCIP, EDEM2, COL13A1, CPSF7, NAB1, EIF5, NTS, DSC3, PDCD10, HMBS, CHORDC1, CDC27, NUCB1, PASK, NARS1, CENPK, FCHSD2, CASP7, LBR, FASN, PDGFRA, KRT15, EBF1, STX16, DYNC1H1, COMMD4, MED10, ERCC5, ATR, CDK2AP2, MYD88, VPS26A, EVL, NUB1, IL4R, PAICS, IL13RA2, PPIL1, CLTB, PDCD2, FGD6, PAX8, PSMB4, MAGOHB, LIPG, PER3, FDFT1, HSPA2, FAM110A, MCM4, ZNF273, CHD7, RBMX, CXXC5, PMPCB, COL5A1, JPT1, MRPL17, PBK, MIB2, NUP42, CIAO1, NFKBIB, C18orf32, PCBP1, NCOA7, FBXO4, EIF3K, RABAC1, LSM5, COX5A, HINT1, RXRB, IRF9, CBL, MON2, GCC1, ENY2, MYBL2, MTRES1, IFI16, GADD45B, DCAF17, TIMM9, ELK3, EIF4A1, CHL1, MAP1LC3B, EVI5, FXR2, CTSB, LONP2, CXCR4, NDUFS6, GRWD1, LSM7, PUS7, CDKN1A, PSMB1, CEP295, DUSP5, DCP1A, DHPS, CHRNA5, EIF4E2, UNC13D, IDH3B, GM2A, FAM91A1, UBE2F, CDK5RAP2, S100P, HNRNPU, KLHL12, AFDN, STX12, BCL2L2, CNOT1, MYO1A, RHBDF1, HOXB4, FHOD1, PDE4D, CLK3, CDC42
Column: srep17386-s2.xls-S6-Unnamed_15
Caption: Supplementary Tables

Genes (146): INTS5, PDIA3, CDC42BPA, COG4, PTOV1, COA6, DPP8, RABGGTB, HCST, MRPL24, ERCC2, CEP55, TTLL5, MEPCE, PDCD4, ISG15, PIKFYVE, CNOT9, NAA50, IFIT3, MLEC, LRWD1, BECN1, PLK4, POP7, ODF2, SERPINA3, IFITM2, MIF4GD, SIAH1, NDC80, FEM1C, EEF2, HOXB6, TRIM41, IMP3, MIF, MXD3, PRUNE1, LGALS3, PFDN4, COMMD7, FOXL1, XK, FOXJ3, KCTD20, QTRT2, PRP4K, COL6A1, MCM7, MED11, CTU2, GNB1, CLN3, EVA1A, NTAQ1, CHD4, CTSE, MCM8, STX3, TBL3, SLC39A7, MMAA, RWDD3, INA, PLCB1, CTSS, CLTC, CUEDC2, DHX40, MACC1, H1-0, TLR4, NAPA, KRT18, POLR1C, SDC1, CDKN1B, BTF3, CASP8, PARK7, RAB14, COL16A1, CEMIP, GORASP2, ZFAND3, NSUN2, FBXW2, DSG3, MRAS, MYPOP, ELOF1, PPME1, NIPBL, EEF2K, GPBP1, URB2, KLF7, DCAF7, NUP85, CREB3L3, CTH, SACK1H, EIF4A2, GADD45G, GALT, DOCK10, CLIC4, DCAF8, MPDU1, CBLB, RBM24, PCM1, KHK, SCNM1, PRKAR2B, GOLGA5, FOXRED2, FMN1, NFKBIZ, FLNC, CDCA7L, CDT1, RPL8, HNF4A, PEX3, FIS1, NACC1, LAS1L, ADGRL1, NCAPG, PSMB2, IL6, CDKN2C, COX6A1, DUSP6, DAB2, DPF2, ISYNA1, BLM, F2RL3, GSK3A, CAV1, FOXK1, SKIC2, EIF4G1
Column: srep17386-s2.xls-S6-Unnamed_16
Caption: Supplementary Tables

Genes (141): CENPU, FST, GGH, GUK1, SDC2, EVL, TET2, RINT1, MOCS3, RIOK1, CUTA, PRMT6, ZNF239, COP1, POR, DCTN2, DAXX, MXD4, COMMD8, CBLB, IRF3, DYNLT3, SERPINB8, POLR3D, GOLGA1, WDR89, GIPC2, ENO1, EIF4A3, JMJD1C, UVRAG, RPS3A, DAB2, IFIT5, IPCEF1, KRT19, UACA, ETV4, PAFAH1B3, SSR2, EN2, ITGA7, RAB33B, RRS1, DIDO1, EIF3F, POLR1D, FMNL2, INTS7, STX4, CS, DNAJB2, PHB1, C2CD2L, CREB5, EEF2K, IGF2BP3, NSUN5, PPP1R9B, PHF19, PPP1R12C, MRPL32, HSP90B1, NAA20, NMU, SCN3A, DCAF6, MCM8, KRT15, MRPL44, LDHB, TMEM14C, BRCA1, MTHFD2, DHRS1, SEMA6A, GLYCTK, LRP6, SOX15, LRRC1, CDKN1C, PSMB3, HACD2, DENND4A, RTCB, NQO2, PHF20, FUBP1, IL6R, EDC3, GADD45GIP1, MMAB, HDGF, CASP9, PDRG1, CNN1, FAM32A, PELI1, POLI, CDC42SE1, SGPP1, LRRC32, SPAST, G3BP1, SIAH2, PDAP1, MBTPS2, FYB1, FIP1L1, MRPL40, MRPL43, CEP57, P2RY2, ICAM1, LUC7L, CNIH4, COL6A2, PLOD1, RUFY1, COQ9, COL18A1, HMGN2, DDA1, PIKFYVE, CHCHD4, MX1, CXADR, NUP155, MED13L, KDM3B, NR4A3, HECTD1, LRATD2, BID, RMI1, IPO13, SSH1, HOXB7, GALNT5, CD2, EGLN2
Column: srep17386-s2.xls-S6-Unnamed_17
Caption: Supplementary Tables

Genes (137): NOP56, ING3, TRIM26, PRDX5, MAPRE2, CAVIN2, CD33, COMMD9, LARS1, COX4I1, IPO5, FUNDC2, GDF15, PDCD6, NUP42, MAPK13, KCNAB1, PPIF, GNG11, JKAMP, CIT, EHF, DUOX2, MID1IP1, EIF4G2, DDB2, GLRA2, RPL31, CDKN2A, IREB2, HERPUD1, RMDN3, CHD2, RALBP1, QTRT2, RABEP1, PPIL4, CEP164, NCOA5, GPATCH4, CD38, TBC1D8, PRPF19, DFFA, LYZ, GNL2, FARSA, INHBA, PLCB3, POLDIP2, RBSN, SSRP1, DIP2A, KDM3B, RBM45, COL16A1, IL7, PRPF3, MRRF, EIF4ENIF1, BNIP1, COX11, GPX4, SLC16A3, LAT2, MEAK7, LONP1, SPTAN1, UBAP2, SSH2, CYP51A1, DDX54, CNOT12, INTS8, PTGS1, PRF1, MLX, SPATA2, MX2, COL6A3, RPS15, DNMT1, CFLAR, DGCR2, EIF3M, NDOR1, NRAS, COPB2, DYRK1A, PMEPA1, DNAJC9, GALNT1, IRGQ, SPOP, PCK1, JOSD2, FAM107B, CACYBP, MRM1, NCAPD2, SCFD1, MCRS1, PRKRIP1, STX6, SHARPIN, FBXO5, NHP2, VPS11, NDUFA6, MED15, POLR3B, PPP2CA, EIF4B, HOXB8, HCFC1, DDRGK1, DHRS1, MITD1, SDAD1, SLC7A6, HERC5, NSL1, FYN, FLI1, LAPTM4A, PSMB4, GLO1, PTK2B, LRRC47, FNBP1, CHGB, PIGU, SYP, PNP, COL1A1, PMPCA, SDC4
Column: srep17386-s2.xls-S6-Unnamed_18
Caption: Supplementary Tables

Genes (133): SERPINB8, EIF4E, MBIP, PRKCSH, ISG15, PLCD1, GM2A, PIM3, GRN, VPS16, CD53, FAM76B, COL1A2, FOXF2, RGS10, DNAJC6, SDHA, DENR, LRRC41, GNA13, DGKA, LIMA1, PICK1, VPS52, MRPL1, PRPF6, SMCHD1, NPC1, CTCF, ISOC2, PARP2, MSL3, COL17A1, TFCP2L1, POLR2I, PLAGL2, HMOX1, POLE3, PTRH2, TNFAIP8, STXBP2, DARS1, POLR3D, LZIC, CLN3, RPS10, ENTPD5, DNAJB1, MAP1LC3B, TRIM11, MAP2K3, FEM1A, RSRC1, TBL1XR1, HCFC1R1, SRGAP1, IPO7, RPS25, PRPF3, HOXD10, PSMB5, MPP1, COPE, CDKN2C, DTL, ZNF227, USP36, CEP170B, DDIT4, DNMT3A, EGR1, NDEL1, FMN1, COL7A1, ENTPD6, LATS2, YBX3, LASP1, PPIA, SH2D4A, PAAF1, QRSL1, SDCBP, CHAF1A, PRRC1, QSOX1, NRXN1, CAPZA1, MED16, FNBP4, PARP14, NES, PPP2CB, PI3, FERMT1, TOB1, NAP1L4, SSH3, H2AC6, SLBP, BNIP3L, SLC16A4, EML3, RB1, ELMOD2, PUS7, RABGEF1, COL8A2, LY86, EIF5B, POP1, GMPPA, GIT1, KIAA0513, SEC22B, SSNA1, L1CAM, CHMP7, TAMALIN, LRRC61, PRPF31, KDM4A, CYBA, NAGK, OGA, KDM5B, NKX2-3, INO80, INHBB, GCNT1, IL7R, DVL2, FAT1
Column: srep17386-s2.xls-S6-Unnamed_19
Caption: Supplementary Tables

Genes (135): MBNL1, HCFC2, FANCA, RPRD1B, ST3GAL2, PSMB6, GPC6, PTGES2, LRP11, SARAF, DDOST, POLR3F, STXBP6, OSBPL5, NME7, MGST2, LZTR1, PAX5, YY1AP1, PISD, COL3A1, DNAJC2, CDKN2D, RBM42, PARP9, COLEC12, NOL9, TACC3, STX17, PSMA2, EIF4G1, DET1, HOXD11, KIF21A, MCFD2, LNX2, RAB21, NEU4, DNAJA1, PARP3, ZC3H12A, HPS5, TFPI, DIAPH1, ECD, MNDA, GTF2B, PSMB8, ZSCAN9, DNAJC14, EPHB4, CTSA, KIF2C, UPF2, FAM193B, EPB41L2, UBE2T, MATR3, USP13, GNS, FZD5, POU5F1, PRPF40A, DAP3, TOB2, TARS1, PPP2R1A, SERPINF2, RALY, FANCL, HMOX2, MED17, RPL23, IPO8, GADD45GIP1, PTMS, VPS28, MARCKSL1, CA2, NUMA1, CCDC137, GIT2, IQGAP1, COPS6, GUK1, PDCD10, PANX1, CEACAM1, OIP5, DNTTIP1, RPS27A, RPS18, ESYT1, RHEB, ENC1, INO80B, CD55, ECT2, NONO, PRPF4, MT2A, DHX8, SOX4, TIPARP, MAP2K6, MAX, GYPC, HTRA1, VPS18, LSP1, SRPRB, COX6C, UTP18, PPP1R1B, MTHFS, CRADD, CRYAB, CHD1L, SLC4A2, PELP1, FUS, EHD2, GABPB1, SYNE2, LAMB3, PLCB4, STRADB, TRUB1, SKA1, PTEN, LENG1, ITSN1, RGS16, MRPL10, LMNB2
Column: srep17386-s2.xls-S6-Unnamed_20
Caption: Supplementary Tables

Genes (124): SNAPC3, ZNF251, TRIO, GTF2E1, MAP3K4, GPX1, KPNA1, KTI12, MED29, PGAM1, RAB29, NDC1, WDR36, DPP3, DDX20, FBXW7, MEX3B, MED25, PCM1, LPP, CSRP1, MED1, CD79B, PCF11, DKK3, COX17, MED18, NAE1, FAM53C, HPS6, MS4A7, VPS37A, CISD1, PPAN, ST6GAL1, GPR183, SLC16A1, TENT5B, EXO1, STX18, MTTP, EPN1, HOXD13, FIBP, POLR3F, ERG, COL4A1, PDCD6IP, SAMD9L, LENG9, RPL27, DDX1, SLC16A3, MINPP1, ITGB3BP, GPR108, PRPF6, OFD1, SS18L1, SLC12A9, SYT1, NMI, EIF2A, TESC, RPS29, SELENOI, NELFCD, MFN2, MRPL11, PLEK, CHEK2, DAPK1, EIF4G2, LXN, MDP1, PTP4A1, JUP, ESYT1, PHF23, EED, NIF3L1, SF3B6, GCN1, RBPJ, RGS2, PSMB7, GJB3, HOXD1, NR2C1, DOCK9, TAGLN, GSTP1, TAB3, TBCCD1, DIAPH2, PPP2R5A, PELI1, SMCHD1, DCTN5, PDCL, USO1, EPB41L1, CSPP1, ZSCAN31, VPS33A, PRR14, PDE6D, DTL, RALA, H2AC20, MOV10, CKS1B, CELSR3, CALR, RPP38, ST8SIA4, PTRH1, IRGQ, HMGA1, MCM4, INO80C, INSIG1, DNAJA3, PITPNB
Column: srep17386-s2.xls-S6-Unnamed_21
Caption: Supplementary Tables

Genes (123): MAP3K5, MACF1, CRADD, HCLS1, TGFA, SNRPD1, SAMHD1, PNO1, RNF216, TANK, EMILIN1, RPS24, MAD2L1, SAE1, PUM3, DIAPH3, SLC35B2, RGS4, MGRN1, PFDN6, PBLD, HNRNPA2B1, KAT5, USP31, UTP3, SDC4, SERPINA1, SORL1, TXNRD1, GINS3, PDS5A, MORC2, CLIC1, YTHDF1, MSH3, TESK2, MYO1E, ETS1, MRPL15, PDK2, KDM3A, EWSR1, DHDDS, SND1, RRN3, PILRB, KPNB1, TRPC4AP, PSMD9, ORMDL3, FBXO5, VIP, NEUROD1, PDHA1, SUPT20H, PSMF1, SMC4, CEP126, PLEKHJ1, STAU1, NDRG2, DEDD, LYPLA1, STX5, EPHB4, MED19, DNAJC7, KCTD10, MRPL28, GNE, EPN3, TRA2B, DIP2B, DVL1, PGGT1B, HVCN1, SF3B5, NOC4L, REV1, KRI1, RALGAPA1, ENDOG, CHTF18, HECW2, COL4A2, DMTF1, GYS1, CAPN2, WWC1, PFKM, CTSF, HAUS2, CCN1, POLDIP3, DCTPP1, TRIP13, SRP9, PRPF8, NUP62, MEIS2, CKAP5, ECE1, TXLNA, KDM6A, RABEPK, NEDD8, EIF4H, GLYR1, VPS41, WRN, PRPSAP2, PPP2R5B, EIF2B1, NECAP2, PIK3AP1, GRB2, EHMT1, RSRC1, PI4K2A, CEACAM6, RIPOR2, PPP1R7, KIFC3
Column: srep17386-s2.xls-S6-Unnamed_22
Caption: Supplementary Tables

Genes (121): XPO5, KIDINS220, RND1, PYGB, RRP12, HLA-DMA, CASP9, HINFP, GPRC5C, EMP3, NR4A2, COL5A1, DMBT1, STYXL1, NPRL2, HDDC3, MRPL37, SORT1, PRDX2, PRR5, MCRS1, H2AZ2, PPP2R5C, TRAPPC1, RPS7, PITX1, OSBPL5, UCKL1, TSEN54, MED20, MYL6, PARP9, IFI27, PPP4R3B, REXO4, GOLM1, PSMG2, TBL3, SP100, SART3, EPS15, PDS5B, PPP1R13B, WSB2, PHGDH, KIF15, DEXI, EIF3A, PSMC2, SACK1H, DEDD2, C2CD5, NT5DC2, TDRD7, SUN1, HMGA2, NDUFS4, EXD3, TXNL4A, FARP2, CRK, MRPL16, PLEK, MRM3, SERPINB1, KIF14, PUF60, HELZ, EREG, ZFR, DAP3, EIF5, PTPN2, DUSP23, SERPINE1, PTP4A2, RABGGTA, EHMT2, TM9SF4, FAT4, COPZ1, DPYSL2, MRPS15, SPC24, ILF3, ICAM2, TBC1D8, VAMP4, PBK, UMPS, RASSF7, PAF1, CELSR3, EID2, EDN1, RGS5, SLC2A1, ETS2, ZFAND3, MRTO4, DNAJC11, WDR6, NMNAT1, KCTD3, PCIF1, LGALS9, MAP2K7, RMDN3, CYP1B1, KRT23, CSRP2, CNTROB, PBX1, ZDHHC23, SP110, LLPH, PDK1, WDR1, RRP15, MYPOP, MAST3
Column: srep17386-s2.xls-S6-Unnamed_23
Caption: Supplementary Tables

Genes (113): FAM171A1, WDR53, NCKAP1L, STAM, SKIC3, RANBP1, DPM1, PIM1, CRTAP, TYMS, PDIK1L, NPM1, RASGRP3, PPIL1, S1PR1, KHSRP, MRPL17, TAF6, NECTIN4, RABGGTA, HNRNPUL2, MAPK1, FCHO2, EEF1A1, HEXA, FBXO32, NUDT18, POLR2A, EPB41L5, DNAJB6, RPL35, FANCC, VTI1A, STAT1, ZBTB35, KAT2B, EYA2, PPP2R5D, SENP3, PPP2CA, TTC8, RUNX1, RBM17, P2RX4, ZSWIM7, CDC42EP2, MAD2L2, CSK, FDPS, GCN1, COL6A1, WDR45, CCDC183, MVP, HADHB, ENOPH1, KIF2A, COTL1, HLA-DOA, PSMC4, FUCA1, GUCY1B1, DOCK10, SIRT7, CMIP, KLHL20, PIH1D1, MED22, NOLC1, DHX38, PCNP, UTP18, POLR1F, FBXL6, USO1, TBK1, MSX2, SRPX, IMP3, FARSB, DBT, RRAGB, KHDC4, TRIM24, PLA2G15, TAP1, EID1, KCTD5, GTF2E1, MRPS27, RHOBTB3, SNRNP27, MRPS15, PABPN1, MAPK6, TFDP1, UBE2L6, KIF20A, IGFBP4, DPYSL3, GPX4, EEF1B2, SNRNP200, SNX6, PIGO, RAD23A, EPS15L1, TRAPPC10, PLAC8, PGK1, RRBP1, TOP1, PBX2
Column: srep17386-s2.xls-S6-Unnamed_24
Caption: Supplementary Tables

Genes (109): SRBD1, HIBCH, CRKL, MICU2, NFX1, USP18, PBRM1, NOL3, PTPN13, TRIM28, GMEB2, RBM25, SLC25A11, RPS19BP1, STING1, PDE4DIP, IL1R1, PSMC5, RNF32, FKBP4, KLF16, SETD1B, NCOA3, HSD11B1, INTS4, RAMAC, SLPI, RAF1, SYNRG, FBXO22, GOT1, POLR2B, TAP2, DOCK8, COL6A2, STAT3, KIFC1, MRPL18, PCBD2, EFEMP1, S1PR2, MBTPS2, NEK2, MED23, PLSCR4, MRPS5, UCHL5, RRAGC, HLA-DPB1, HDAC7, CSTF1, SON, PPA2, PNKP, SGK3, PPP2CB, TCF12, ESCO1, EPRS1, LIMA1, TAF1D, THOC1, TGFB3, TXNDC11, PLEKHG4, TTPAL, POLA1, LUC7L2, GPAA1, PCSK1, MED20, DDX18, YKT6, URGCP, HES4, COX5B, RPL7A, PITPNC1, PEF1, TENT5C, WNT5A, DAG1, KIF23, LUC7L3, RBPMS, S100A8, FOS, MAPK14, EEF1G, STAM, ZNF639, MTF2, RAD21, DNAJA3, HNRNPAB, PPP3CB, ERBIN, MAF1, NOP10, DSP, TRAPPC2L, VPS25, ZC3HC1, CLIP2, HCFC1, PKMYT1, DPM3, CMTR1, KLHDC10
Column: srep17386-s2.xls-S6-Unnamed_25
Caption: Supplementary Tables

Genes (106): MTTP, RALA, TRAPPC10, HIVEP1, KRT7, SNRPB, PON2, COXFA4, USP32, FCHO2, RPS6, POLD3, TBP, RNPS1, FOSB, E2F4, RBM3, STAMBP, PSMD1, MED25, LRP10, HDAC9, TNFRSF12A, CS, LBR, FBXO33, KLF13, TAPBP, LMNB2, PREPL, NCOA4, ITPR3, PARP4, NOSTRIN, PES1, ELAVL2, PNRC2, COX4I1, KMT2A, H2BC5, PRR11, FBXO34, WDR45B, PTPA, FKBP5, SH2B3, DBNL, SCO2, MAOA, CSPG4, POLD1, SLC40A1, TIMM8A, RAB18, TRAPPC3, RPIA, RBM15B, TRIM6, MVD, NOL12, DYNC1H1, EMILIN1, HSPB8, XBP1, PKNOX1, EFNA1, CEP295, RRAGD, PJA2, TGFBR2, PPRC1, PACSIN2, ITGA7, VPS41, HP1BP3, STAT5A, DARS2, UBE2V1, FRAT2, MAFG, POLR2C, PCBP2, PKP3, OTULIN, MRPL21, TTC1, MAPK8IP3, RPGR, TSNAX, TRIM26, COL7A1, NKTR, ZNF398, ESCO2, SMCR8, DDX20, MSX1, TMEM214, ERAP1, ELMO1, HLA-DQB1, TCF3, GOPC, GPN3, H2AC20, SGPP1
Column: srep17386-s2.xls-S6-Unnamed_26
Caption: Supplementary Tables

Genes (104): GTF2H1, MAPK9, FOSL2, POLD4, HTRA1, MED27, PLEKHA7, RELB, DAB2, POLR2I, GRWD1, LRBA, WDR74, UQCC1, SEMA4G, NCAPG, YAF2, TAB1, FBXO9, SIRT2, TOX4, RNF213, SMC1A, PPP1R8, GPR37, CYB5A, TRAPPC4, KMT2C, TTC17, NDUFA6, RPGR, TOM1, EDC4, PSMD12, TLE4, CCN2, ISCU, VPS28, TNFRSF17, RALGDS, TXNL4A, MRPL27, LSM4, ETV6, PSD, RPS6KC1, SART1, SNX6, HK2, PACSIN3, PSME3, HMGXB4, SNRPB2, SIRPA, POLR2E, COP1, ESPN, PRCC, MAP2K1, HLA-DRA, SKA3, VTA1, ZNF638, DDR2, NOP56, THOC5, HNF1B, MAN2A2, DCLRE1B, SMYD4, DDX47, MKNK1, RNF149, TNFRSF21, POLM, HIP1, ERH, NIBAN2, CSDE1, NPDC1, NUP107, ITPR1, FHIT, PDE12, USF3, HIVEP2, PRKAA1, STAT5B, FADD, POLR1F, MVP, SOD3, ZNF622, MRPS33, PFKFB3, MYCBP, EML2, MB, ILF2, FLRT2, ZNF273, ZNF746, FASTK, NCOA6
Column: srep17386-s2.xls-S6-Unnamed_27
Caption: Supplementary Tables

Genes (97): MYB, RAB30, TAX1BP3, SSTR1, NFYA, FBXL18, TRMT1, SMYD3, RAB40C, EML4, STOML2, UBTF, DENND3, FAM161A, SEC16A, FOXO3, DCLRE1C, SLC39A6, SERF2, NCBP1, LDHA, EZH1, MAPKAPK2, SF1, DAPP1, GRPEL2, NCAPH, IRF2BP2, NFE2L2, RUVBL1, KRT10, PEF1, MED28, HNRNPA0, GATA2, MRPS31, UBL7, ZNF350, NPLOC4, IGFBP6, RAP1A, VPS18, PPP1CB, MRPL32, RPL10, IFT57, PTEN, SNX5, PRRC1, OXA1L, TFIP11, LSM7, RABAC1, CTSD, DLGAP4, POLR2H, GTF2H3, CYB5B, TMT1A, GOLGA3, SLMAP, LMO2, RNH1, TRAPPC6A, TPM1, MFAP1, TYK2, HSPA13, TRIM33, ZYX, FASN, FMOD, RETREG2, IRF8, HOXA5, SRGN, RBCK1, TNFSF13B, PSMD13, NUP133, CYCS, HSP90AA1, POP4, ING1, SMC3, NRDC, UBE2S, LUZP1, KIF5C, NTHL1, PTPRB, EXOSC6, PLA1A, VPS37A, UGGT1, PTMA, PIKFYVE
Column: srep17386-s2.xls-S6-Unnamed_28
Caption: Supplementary Tables

Genes (92): TRAF2, DHFR, GUCY1A1, RAP1GAP, NCOA6, NFYB, RPS6KA1, FRAT1, DCUN1D4, THAP7, SMARCA2, HSDL1, DDX11, TM9SF1, DOK1, REV3L, STAG1, VPS37B, MRPL46, ESYT2, PRMT1, ST8SIA4, PSMD4, FAHD1, USE1, FLCN, USP15, FN1, PIWIL4, TRIM38, MAP2K2, ELN, SF3A2, KRT18, HHEX, ZNHIT3, SEC23IP, PTPRF, FEM1A, ITGB8, IL34, TMEM203, MED29, PPM1B, NDC80, RBM12B, RNF7, EZH2, MAP3K11, EVA1A, PPP1R11, LAMP1, MLPH, RAPGEF6, TEAD4, MAPKAPK3, RFFL, TRAPPC6B, RPL13, MAP4K5, INHBA, RPS4X, TASP1, NUB1, MTMR14, STK24, NR0B2, NUP153, SF1, KLC4, HSP90AB1, TUBGCP2, MYO1E, DAD1, RHOT1, WDR89, ZNF354A, OTUB2, POLR2J, MEF2C, RUVBL2, HAUS8, ITGAL, FXR2, TRIM59, NAT9, STRN3, PKN2, HNRNPD, NCBP2, PFN1, DHX58
Column: srep17386-s2.xls-S6-Unnamed_29
Caption: Supplementary Tables

Genes (90): TRAF3, KLHL42, ITGA5, RAP2A, STAG2, GFM1, KRT8, TRUB1, TTF1, TCP1, GNPDA1, TOM1L2, SMUG1, LCP1, DKK1, NUSAP1, FNIP1, PDCD4, NUP160, DHX9, SFN, NR1H2, KCNAB2, STK25, TMED10, PAF1, PCMTD1, USP4, PRDX1, TRMT2A, POLR2L, NDUFB9, ILK, ZNF212, MCM2, KNTC1, RRAGB, IDH1, GUCY1B1, ZNF76, STAT2, NCOA7, RPIA, TAOK2, LAD1, PRP4K, SRCAP, NEK2, PSMD5, HNF1A, EFNA4, SIRT3, EPS8, MSI2, GIT2, NCLN, MCRIP2, ZNF74, TYMS, SMARCA4, RBM27, HSPA5, PYM1, GABPA, SF3A3, RPL9, RPP14, MSLN, DEGS1, RFWD3, LAPTM5, SMIM11, FZD2, PRPF31, DICER1, PTCD3, DOK1, TRAPPC9, PLEC, LPIN1, MRPL47, MAPKBP1, PFN2, VPS37C, PPP1R2, NPRL3, MED4, NRP1, PTPRK, TMX4
Column: srep17386-s2.xls-S6-Unnamed_30
Caption: Supplementary Tables

Genes (88): NR1D2, NCK1, LSP1, CIAO2A, ZBTB47, NR1H3, SF3B6, MRPL50, FOXA3, NDUFA11, MT1G, OIP5, DIP2B, IFI35, FABP3, RAPGEF2, NDUFA5, ZNF3, MED8, GNPAT, GPBP1L1, PSENEN, HSPA8, OLFM1, EFNA5, YRDC, TRIM7, RTN3, SMC1A, RPL22, PJA2, UBE2L3, EFNA4, JAM3, GFM2, TIPRL, KRR1, TSPAN1, SMARCA5, TRAPPC1, TFEC, PVR, NELFE, RPL37, TUBGCP3, DNAL4, RILPL2, NAGPA, LMO7, RPL36AL, SLC25A38, VPS4A, TINF2, HOXB2, ING5, THAP1, KLHL18, UFSP2, IRAG2, KCNN4, TFPT, PRPF38A, PLEKHM2, FOXK2, NUP214, PSMD6, SMARCC1, KIF4A, PIGU, LTV1, SLC9A1, DSCC1, OFD1, FBXO31, PCDH17, TRAF3IP2, STRN3, NUF2, WFS1, GAS7, MED19, RPRM, TSPYL2, GATAD2A, METTL1, DGCR8, TRMT6, RNF10
Column: srep17386-s2.xls-S6-Unnamed_31
Caption: Supplementary Tables

Genes (84): PMVK, UQCR10, FANCI, HECTD3, LDHB, FTO, EPHA4, PPCDC, GLIPR2, PPP3CA, PPIF, ZNF587, PSAP, GSTA4, SBK1, HSPA9, LSR, EPHA3, IRF2BP1, SCAMP1, RPL7A, FUNDC2, TRAF3IP3, SMS, POLR2A, SMARCC2, VPS16, RPL10A, RAPGEF5, UTP20, NEXN, RWDD1, ECHS1, SF3B2, ICMT, RAB8B, RNF126, ZNF331, POLRMT, NECAP1, UBE2C, PSMD7, ZBTB43, MLLT3, STMN1, DYNC1I2, MADD, RNF141, POLR2L, MAL2, TRAF4, TTC19, PDLIM1, MRPL54, TTLL5, FBLN1, GFI1, KCNE4, PSMB2, LAP3, POLDIP3, HSBP1, DUSP11, VPS4B, NUP50, MGAT1, RO60, RBM42, SOCS1, TRPV2, IRF4, FTSJ3, TMEM43, MYH14, TIPRL, NIP7, SERTAD1, KLF11, MKNK1, TRIM29, AGO2, WDR20, NOP58, NR2C1
Column: srep17386-s2.xls-S6-Unnamed_32
Caption: Supplementary Tables

Genes (82): DYNLL1, PPP1R13L, HMGN4, CAVIN2, TRAF3IP3, XPNPEP3, SF3B5, AGO4, RPL11, IQGAP2, HSF1, SMARCD2, ZC3HC1, GAPDH, MAP2K1, STAG2, MTERF4, RCAN2, RUVBL2, GINS2, PTBP2, OSTF1, SEMA6A, ZNF408, ZNF385A, NUCB2, ISL1, ZNF219, METAP2, PPAN, HBP1, JUN, NIPSNAP1, E4F1, TYMP, FLRT3, LGALS3BP, PPP1R10, EEF1B2, LOX, RNF130, RPS6, MRPL11, SCHIP1, NUP54, UBP1, NR3C2, GNB4, SOCS2, SRF, MYO1F, GABARAP, NUMB, PFDN1, ZNF302, LRRC14, ZFP91, NFS1, IARS1, UCHL5, TRIP13, EPHB3, MRPS10, PTGES, VPS53, FGFBP1, STX12, PSMD8, SUPT5H, MDM4, NR2F1, XRN2, YIPF2, RPL41, PPIB, RACGAP1, MKNK2, TRAF6, HEY1, RPL7L1, RAPGEF6, ZBTB24
Column: srep17386-s2.xls-S6-Unnamed_33
Caption: Supplementary Tables

Genes (77): NUP62, EXO1, POLR2I, GBP2, ERBB3, HSP90AA1, MAP3K5, MRPS11, GREM1, SNRNP70, PRKRA, RAD23B, LIN7C, ZNF165, OCLN, NRARP, HEYL, PDZK1IP1, NR2F2, MLF1, ZFC3H1, GGH, PSIP1, MTCH2, JUNB, RPS13, SETD5, ZFYVE27, PYCARD, RLF, METTL1, ZSWIM7, TRIM37, ZFHX3, RPS6KB1, PRC1, SEL1L, RNF126, SFPQ, PLK3, TYROBP, NARS1, KLF6, PANK4, SP110, SRFBP1, ERBB2, ZNF227, ZBTB24, TTC17, GCN1, VPS72, NCKAP1L, JOSD1, RMI1, LRP10, RPL13A, RDX, TCEA1, ZNF410, PMF1, SH3GL1, EEF1D, ERAL1, RNF138, RASA3, HAPLN1, LOXL2, NSMAF, HDAC1, SMARCE1, DYNLL2, PTPN4, SYF2, GLYR1, SOCS3, HOXA9
Column: srep17386-s2.xls-S6-Unnamed_34
Caption: Supplementary Tables

Paper: PMC4671005 (part 7 of 8)
